Source: Rummagene, which extracts columns of genes from supplementary tables. Genes are given as human symbols even where the study used another organism, and not in the table's order.

Genes (66): SGPP1 GAA INSRR LAMA5 LRP10 BCAT1 MT-ATP6 TNFRSF10A LYPLA2 ALDH16A1 HMGCS1 LRRC42 CAVIN2 FDFT1 SLC38A2 TANC1 ROBO1 APOB CLASP1 F5 APLP2 CTSZ MYO1D RAD21 CORO1C MARCKSL1 MAP1LC3B TNFRSF10B ZNF280C SLC2A3 LMF2 ITM2B TGFBR2 UBQLN4 FTL GDF15 TIMP1 HDDC2 SHOC2 HMGA2 OPLAH ENAH BAZ2A NDUFAF7 MACROD1 TMEM59 GABARAPL2 LDLR USP48 HELZ LAPTM4A LAPTM5 TNRC18 SYNE2 CST3 HMGB3 LYPLAL1 FDXR GUSB UPP1 SLC4A2 SQSTM1 SERPINB8 SIPA1 ARL6IP6 AK3
Column: mmc3.xlsx-intersection-Gene_x

Paper: PMC12789772
